Paper: PMC7724843
Gene lists read by software from the paper's tables and supplementary files (Rummagene). Names were converted to human gene symbols, whatever the organism studied; row order is not kept.

Column: 40364_2020_Article_253.nxml--Ibrutinib_up-regulated_gene_signature
Caption: and up-regulated genes under ibrutinib treatment (Fig. 4a). We then compiled up-regulated genes (Table **1**)  Ibrutinib up-regulated gene signature shared by immune and leukemic cellsCCL4CD69CNOT1CXCR4DDIT4DUSP1JUNDKLF6NFKBIAPMAIP1RGS1RGS2
Genes (12): CCL4 CD69 CNOT1 CXCR4 DDIT4 DUSP1 JUND KLF6 NFKBIA PMAIP1 RGS1 RGS2
